Source: Rummagene, which extracts columns of genes from supplementary tables. Genes are given as human symbols even where the study used another organism, and not in the table's order.

Genes (12): F2, F5, UBA7, F9, F3, F10, F7, F8, ATP5PF, C6orf47, F12, F11
Column: oncotarget-07-52317-s002.xls-CIN_II-Supplementary_Table_S1_The_detailed_clinicopathological_parameters_of_CINII_tissues_used_in_this_assay
Caption: of the cervical tissue used in this assay are listed in Table 1 and **Supplementary Table S1**

Paper: PMC5239554
